Paper: PMC4820619
Source: Rummagene, which extracts columns of genes from supplementary tables. Genes are given as human symbols even where the study used another organism, and not in the table's order.

Column: JNA2016-1648527.nxml--Symbol
Caption: 70–73 years and are grandparents. None of these members had history of any diseases (**Table 1**)  Functional annotation of proteins, their significant p value, and the number of genes participating in the UGT2B17, UGT2B15, and UGT2B28 mediated steroid metabolism and glucuronidation pathwaysABCG1AndrogenAndrosteroneC/ebpDiclofenacDihydrotestosteroneELF5FluconazoleFOXA1HNF1BIbuprofenKLK3KLK4Methylseleninic acidmiR-619-3p (miRNAs w/seed ACCUGGA)NKX3-1ONECUT1PhenobarbitalProgestinRAD23ASLC16A6SLC25A13SLC9A3TestosteroneTMPRSS2trans-3′-hydroxycotinine-glucuronideUGT1A1UGT2B15UGT2B17UGT2B28
Genes (17): ABCG1, ELF5, FOXA1, HNF1B, KLK3, KLK4, NKX3-1, ONECUT1, RAD23A, SLC16A6, SLC25A13, SLC9A3, TMPRSS2, UGT1A1, UGT2B15, UGT2B17, UGT2B28
